Paper: PMC12373630
Source: Rummagene, which extracts columns of genes from supplementary tables. Genes are given as human symbols even where the study used another organism, and not in the table's order.

Column: 432_2025_Article_6285.nxml-Table_1-Proteins_RNA
Genes (12): TOX4, ARRDC4, ANXA2, IFIH1, PPM1A, NF2, NLRP3, BTG3, TP53, TNRC6A, DUSP6, ARHGAP35
